Paper: PMC4592204
Source: Rummagene, which extracts columns of genes from supplementary tables. Genes are given as human symbols even where the study used another organism, and not in the table's order.

Column: pone.0139435.s001.docx-0-Gene
Caption: selected from a literature search were used for the IHC study of tumor tissue (**S1 Table**)  Paired synthetic lethal genes measured in this study.(DOCX)  Click here for additional data file
Genes (9): TP53, RB1, BCR, BRCA1, MYC, ABL1, FEN1, MSH2, BRCA2

Column: pone.0139435.s001.docx-0-Gene_1
Caption: selected from a literature search were used for the IHC study of tumor tissue (**S1 Table**)  Paired synthetic lethal genes measured in this study.(DOCX)  Click here for additional data file
Genes (8): PARP1, WNT5A, POLB, AURKB, RAD54B, SGK2, EGFR, SKP2
